Source: Rummagene, which extracts columns of genes from supplementary tables. Genes are given as human symbols even where the study used another organism, and not in the table's order.

Genes (58): TH, PTS, VPS37A, PRKRA, DDC, PRRT2, GAMT, SLC2A1, TBC1D24, PLP1, UQCRQ, TRAPPC11, ATP13A2, PRNP, DLAT, HSD17B10, KCNQ2, PSEN1, OPA3, ITPR1, VCP, DARS2, THAP1, JPH3, TTC19, GCH1, ATP1A3, KIF1C, TUBB4A, SPR, ATCAY, ARX, PNPT1, CP, QDPR, AFG3L2, AUH, TOR1A, ST3GAL5, PNKD, PPP2R2B, SYNJ1, MECP2, TGM6, NKX2-1, MRE11, KCND3, ATP2B3, GJC2, HYCC1, AP4B1, PFN1, TAF1, ATXN2, SLC6A3, FBXO7, SLC17A5, FTL
Column: NIHMS781097-supplement-Supplemental_Tables_1-5.xlsx-Supplemental_Table_5-Gene-Symbols
Caption: obtained through the Scripps Translational Science Institute Idiopathic Diseases of Man protocol (IDIOM trios; **Supplementary Table S1 online**)

Paper: PMC4861313
